Paper: PMC8913792
Gene lists read by software from the paper's tables and supplementary files (Rummagene). Names were converted to human gene symbols, whatever the organism studied; row order is not kept.

Column: 41598_2022_Article_8238.nxml--Symbol_Gene
Caption: COCs (including ATGL, PLIN2, and DGAT1), and embryos (including SOX2, NANOG, and OCT4) (Table **3**)  Primer designATGLPLIN2DGAT1SOX2OCT4NANOGβ-ACTINGAPDH
Genes (7): DGAT1, GAPDH, NANOG, PLIN2, PNPLA2, POU5F1, SOX2
